Source: Rummagene, which extracts columns of genes from supplementary tables. Genes are given as human symbols even where the study used another organism, and not in the table's order.

Genes (13): IL16 CSF2 IFNG CCL20 CCL4L2 IL24 IL32 IL23A CCL4 CCL3 CCL5 IL2 TNF
Column: 41467_2025_59370_MOESM3_ESM.xlsx-Supplementary_table_4-Supplementary_Table_4_Genes_used_to_generate_module_scores_for_the_scRNAseq_analysis

Genes (14): ITGB2 ITGB7 CD2 ITGA5 ICAM3 ITGAL ITGB4 ITGAV ICAM1 ITGB1 ITGAE ITGA1 ITGA4 ITGA6
Column: 41467_2025_59370_MOESM3_ESM.xlsx-Supplementary_table_4-Unnamed_1

Genes (8): GZMB GZMH GNLY PRF1 NKG7 GUK1 GZMM GZMA
Column: 41467_2025_59370_MOESM3_ESM.xlsx-Supplementary_table_4-Unnamed_2

Genes (7): CD69 CD38 HLA-DRB1 CD27 CD44 TUBA1B CD28
Column: 41467_2025_59370_MOESM3_ESM.xlsx-Supplementary_table_4-Unnamed_3

Genes (6): CCL2 CCL5 CCL4 PF4 CXCL6 CXCL3
Column: 41467_2025_59370_MOESM3_ESM.xlsx-Supplementary_table_4-Unnamed_4

Genes (8): CD69 CD8A CD4 TNFRSF4 CD14 CD40LG TNFRSF9 CD19
Column: 41467_2025_59370_MOESM3_ESM.xlsx-Supplementary_table_5-Supplementary_Table_5_Antibody_panel_for_AIMs_assay

Genes (15): CD40LG ITGB1 B3GAT1 TNFRSF4 TNFRSF9 CX3CR1 CD27 CCR7 KLRG1 CD19 CD8A CD44 CD4 IL2 CD69
Column: 41467_2025_59370_MOESM4_ESM.pdf-0-CD107a

Paper: PMC12065855
